Paper: PMC11872776
Gene lists read by software from the paper's tables and supplementary files (Rummagene). Names were converted to human gene symbols, whatever the organism studied; row order is not kept.

Column: 13679_2025_Article_613.nxml-Table_1-Human_Gene
Genes (16): ADCY3, BBS1, CELF2, ETS2, FOXF1, GALNT10, IFNAR2, MTCH2, NEGR1, PRMT6, SEC16B, SNAPC3, TAL1, TCF4, TCF7L2, ZBTB10
